Paper: PMC3653633
Source: Rummagene, which extracts columns of genes from supplementary tables. Genes are given as human symbols even where the study used another organism, and not in the table's order.

Column: v1.xml-Table_1-Marker; v1.xml-Table_2-Marker; v1.xml-Table_3-Marker
Genes (5): VEGFA, SELP, CCL2, IL6, CRP
